Paper: PMC12644249
Gene lists read by software from the paper's tables and supplementary files (Rummagene). Names were converted to human gene symbols, whatever the organism studied; row order is not kept.

Column: MCO2-6-e70495-s001.docx-2-Antibodies
Genes (15): AKT1, CD163, CD274, CD4, CD8A, GAPDH, HK1, LDHA, MRC1, PFKP, PKM, PRDX1, SLC2A1, STAT1, STAT3

Column: MCO2-6-e70495-s001.docx-5-Gene_Symbol
Genes (19): C3, CATSPERT, CCL2, CLEC12A, CSF3, CXCL2, CXCL3, CXCL9, CXCR4, FABP4, IGF2R, JAK2, MARCKSL1, PCDHGC3, PLAUR, PRDX1, RGS1, RTL5, STAT1

Column: MCO2-6-e70495-s001.docx-7-Protein_ID
Genes (7): CXCL1, IL10, IL13, IL2, IL4, IL5, VEGFA
